Paper: PMC11171328
Gene lists read by software from the paper's tables and supplementary files (Rummagene). Names were converted to human gene symbols, whatever the organism studied; row order is not kept.

Column: cancers-16-02123.nxml-Table_1-Gene
Genes (30): RANBP2, RBM10, PSIP1, DROSHA, HNF1A, HNRNPA2B1, U2AF1, DAZAP1, SETDB1, CTCF, ZRSR2, NSD2, ZEB1, SOX9, NONO, RBM38, QKI, U2AF2, BRD4, EFTUD2, WT1, SPEN, MTOR, SUZ12, RBM39, SF3B1, SRSF2, ARID1A, RBFOX2, FUBP1

Column: cancers-16-02123.nxml-Table_2-Gene
Genes (28): RAP1GDS1, FGFR2, AR, EP300, SMC1A, MAX, MYD88, MDM4, AKT3, EGFR, EWSR1, PRKCD, RAC1, FAS, KLF4, KMT2C, FANCD2, CTNNB1, MAP2K7, DHX9, EZH2, BCLAF1, ARAF, IRF1, VHL, CHD1, NUMA1, TCF7L2
